Paper: PMC7026707
Gene lists read by software from the paper's tables and supplementary files (Rummagene). Names were converted to human gene symbols, whatever the organism studied; row order is not kept.

Column: BMRI2020-4030826.nxml--Gene_symbol
Caption: in expression between the groups, and the top 15 upregulated circRNAs are presented in **Table 2**  Biological information regarding the top 15 upregulated circRNAsCEMIPTHBS1COL1A1PNKDSPARCFN1CACTINTHBS2COL6A3XPO6FADS2COL1A2SKA3PAX3ATP5SL
Genes (15): CACTIN, CEMIP, COL1A1, COL1A2, COL6A3, DMAC2, FADS2, FN1, PAX3, PNKD, SKA3, SPARC, THBS1, THBS2, XPO6
